Paper: PMC12209751
Source: Rummagene, which extracts columns of genes from supplementary tables. Genes are given as human symbols even where the study used another organism, and not in the table's order.

Column: ART-77-854-s001.pdf-9-Unnamed_0; ART-77-854-s001.pdf-9-ENSG00000228274
Genes (64): ABCA5, ADAM19, AGMAT, AHRR, AK5, ANKRD49, ATR, BLTP1, CANT1, CCDC136, CCDC39, CD28, CDC7, CXCR6, DAPP1, DUSP4, FCGR3A, GIMAP1, GPR146, GYPC, H2AJ, HIVEP1, HIVEP2, KCNQ3, LTBP4, MAST4, MYO10, MYO1F, NKX3-1, NME9, NUTF2, PARP15, PEX6, PLEKHO1, PLK3, PMAIP1, PRDM1, PRXL2B, PTGFRN, PTK2, PTPN20, PYCR3, RBKS, RGS1, RPS13, SEH1L, SEPSECS, SINHCAF, SLA, SMC4, SMYD5, SNRPD2, TALDO1, TBKBP1, TMEM123, TMTC2, TNFRSF25, TRIM3, TWF2, ZBTB12, ZBTB18, ZNF395, ZNF415, ZNF566

Column: ART-77-854-s001.pdf-10-Unnamed_0; ART-77-854-s001.pdf-10-ENSG00000223799
Genes (45): ACAT2, ACSBG1, APRT, ASIC1, BMAL1, CCDC191, CNKSR2, COL11A2, CSKMT, DDX28, ETFDH, FBXO41, FOS, HPCAL1, KIF16B, LSR, LTA4H, MRPS25, NDUFAF5, NOB1, NT5E, OLA1, PDE9A, PDZD4, PECAM1, PLAG1, PUS7, RETREG1, RPS21, SANBR, SHISA2, SLX4, SPATA1, SPIN1, SPRY1, STXBP1, TAMALIN, TBC1D31, TCEA3, TMTC3, TNFRSF11A, TTLL12, USP35, ZNF627, ZNF830
